Paper: PMC8408135
Source: Rummagene, which extracts columns of genes from supplementary tables. Genes are given as human symbols even where the study used another organism, and not in the table's order.

Column: 42003_2021_2557_MOESM7_ESM.xlsx-Figure1_GeneMatrix-Signatures
Caption: data are available in Supplementary Data 1–3. Source Data are provided in Supplementary Data **4**  Supplementary Data 4
Genes (93): ACER2, ADAM28, AKR1C4, ANXA10, ARL4D, BTNL3, C3orf70, C7orf57, CAPN5, CAPN8, CDH17, CDHR4, CDX2, CFAP43, CFAP45, CFAP54, CFAP73, CFAP91, CHST5, CLCA1, CLDN18, CLRN3, COL7A1, CST6, CTSE, CYP24A1, CYP2C18, CYP2C9, CYP2S1, CYP3A5, CYSTM1, DAW1, DRC1, ELFN2, FAM222A, FAM81B, FAT2, FCGBP, FOXJ1, GALNT8, GCKR, GJB6, GPA33, GSDMC, GUCY2C, HCAR2, HEPACAM2, IL20RB, ITLN1, KCNE3, KRT14, KRT20, KRT5, KRT6A, KRT80, MAPK15, MEP1A, MUC2, NHERF4, ODAD1, PLAAT4, PPIL6, PTHLH, REG4, REP15, RHCG, RSPH4A, S100A2, S100A8, S100A9, SCPEP1, SEMA4G, SI, SLC2A9, SLC9B2, SPINK4, SULT1C2, TMC5, TMEM40, TMEM45A, TMPRSS11E, TNNT3, TP63, TSPAN8, VGLL1, VILL, VSIG1, VSIG2, VWA3A, WNK4, ZBBX, ZMYND10, ZNF750
